Source: Rummagene, which extracts columns of genes from supplementary tables. Genes are given as human symbols even where the study used another organism, and not in the table's order.

Genes (21): C2, CDR2, GALR1, GPR149, IFIT5, KIF24, MT-ATP6, MT-ATP8, MT-CYB, MT-ND1, MT-ND2, MT-ND3, MT-ND4, MT-ND4L, MT-ND5, MT-ND6, MXRA5, NOD1, PDC, PTPN12, RAG1
Column: 41598_2023_35210_MOESM3_ESM.xlsx-Table_S3-Table_S3_Best-fitting_models_of_evolution_used_in_phylogenetic_analyses
Caption: of the 16S gene for Sanger sequencing. PCR primers are listed in Supplementary Table **S1**  Supplementary Tables

Paper: PMC10279644
